Paper: PMC5274579
Source: Rummagene, which extracts columns of genes from supplementary tables. Genes are given as human symbols even where the study used another organism, and not in the table's order.

Column: v1.xml-Table_2-Stage_2_Validation_MOST_and_GO
Genes (21): ABTB2, ATPSCKMT, COL27A1, DYNC1I1, ERC2, FOXP1, FRMD4A, MCTP1, METTL4, NOD1, NR2F2, PRLR, PUM2, RBFOX1, RPS6KA5, SEZ6L, SMPDL3B, STAT4, UBE2E1, WWOX, XXYLT1
